Paper: PMC12643765
Gene lists read by software from the paper's tables and supplementary files (Rummagene). Names were converted to human gene symbols, whatever the organism studied; row order is not kept.

Column: medi-104-e46163.nxml-Table_2-Name
Genes (10): AKT1 AR CASP3 CYP3A4 HMOX1 NOS3 PGR PPARG PTGS2 TNF

Column: medi-104-e46163-s001.xlsx-Table_S1-gene_ID
Genes (65): ABCC1 ACHE ADRA1B AHR AHSA1 AKR1C3 AKT1 ALOX5 AR BATF3 BAX BCL2 CALML5 CASP3 CHRM1 CHRM2 CYP1A1 CYP1A2 CYP1B1 CYP3A4 DPP4 EDN1 F10 F2 F7 GABRA1 GABRA2 GSR GSTM1 GSTM2 GSTP1 HAS2 HMOX1 HSP90AB1 ICAM1 IKBKB INSR JUND MAP3K7 MMP1 NOS2 NOS3 NR1I2 NR1I3 PGR PIK3CG PIP4K2A PNRC2 PPARG PRKACA PRSS1 PSMD11 PTGS1 PTGS2 RELA SELE SLC2A4 SLC6A2 SLPI STAT4 TNF TOP1 TOP2A VCAM1 XDH

Column: medi-104-e46163-s001.xlsx-Table_S2-1876_targets_of_PCOS
Genes (1356): A2ML1 AAAS ABCA1 ABCA3 ABCB4 ABCC1 ABCC8 ABCG5 ABHD5 ABL1 ACE ACE2 ACTA2 ACTB ACTC1 ACTG2 ACTN4 ACVR2A ACVR2B ADA ADAMTS13 ADAR ADCY6 ADIPOQ ADIPOR1 ADM ADNP ADRB2 ADRB3 AFF2 AFF3 AFF4 AFP AGER AGGF1 AGPAT2 AGRN AGT AGTR1 AGTR2 AHDC1 AHI1 AHSG AIRE AKR1C3 AKT1 AKT2 AKT3 ALB ALDH2 ALDH3A2 ALG1 ALG14 ALG5 ALG8 ALG9 ALK ALMS1 ALPP ALX4 AMH AMHR2 ANAPC1 ANGPT1 ANGPT2 ANK2 ANK3 ANKRD11 ANKS6 ANOS1 ANTXR1 ANTXR2 ANXA5 AOPEP AP1S2 APC APOA1 APOB APOE APOH APOL1 APP APTX AQP1 AQP2 AR ARHGAP31 ARID1A ARL13B ARL3 ARL6 ARMC5 ARMC9 ARVCF ASXL2 ATAD3A ATF2 ATM ATP13A2 ATP6V0A2 ATR ATRIP ATRX AUTS2 AVP AVPR2 AXDND1 B2M B3GALT6 B9D1 B9D2 BANF1 BAP1 BARD1 BAX BAZ1B BBIP1 BBS1 BBS10 BBS12 BBS2 BBS4 BBS5 BBS7 BBS9 BCL10 BCL11A BCL2 BCL7B BCR BCS1L BDNF BGLAP BICC1 BLM BLTP1 BMP15 BMP2 BMP4 BMP6 BMPR1A BMPR1B BNC1 BOLA3 BRAF BRCA1 BRCA2 BRD4 BRIP1 BSCL2 BSND BTK BUB1B BUD23 C11orf65 C2CD3 C3 C4A CACNA1C CACNA1H CALB2 CALCA CALM1 CALM2 CALM3 CAMKMT CAMP CAPN10 CASP1 CASP10 CASP3 CASP8 CASP9 CASR CAV1 CAV3 CAVIN1 CBL CBS CBX2 CBY1 CC2D2A CCDC141 CCDC28B CCDC88A CCK CCL2 CCL26 CCL5 CCN2 CCND1 CCND2 CCP110 CCR6 CD274 CD28 CD2AP CD34 CD36 CD4 CD40 CD40LG CD46 CD8A CDC25A CDC42 CDC45 CDC73 CDCA7 CDH1 CDH11 CDK1 CDK2 CDK4 CDKL5 CDKN1A CDKN1B CDKN1C CDKN2A CDKN2B CDKN3 CDT1 CEACAM3 CEACAM5 CEBPA CELA2A CENPF CEP104 CEP120 CEP152 CEP164 CEP19 CEP290 CEP41 CETP CFAP410 CFAP418 CFC1 CFH CFHR1 CFHR3 CFI CFTR CGA CGB3 CGB5 CGB7 CHD5 CHD7 CHD8 CHEK1 CHEK2 CHGA CHN1 CHN2 CHRM3 CHRNA1 CHRNA7 CHRNB1 CHRND CHRNE CHRNG CIDEC CIITA CKAP2L CLCN5 CLCNKA CLCNKB CLIP2 CLK1 CLU CNNM4 CNOT1 CNR1 COG4 COL11A1 COL1A1 COL2A1 COL3A1 COL4A1 COL4A3 COL4A4 COL4A5 COL5A2 COL7A1 COL9A2 COLEC11 COMT COPA COQ2 COQ6 COQ8B COX10 CP CPAP CPLANE1 CPT2 CRB2 CREB1 CREBBP CRELD1 CRH CRKL CRP CSF1 CSF1R CSF2 CSF3 CSNK2A1 CSNK2B CST3 CTBP1 CTCF CTLA4 CTNNB1 CTNS CTSB CTTN CUL7 CXCL12 CXCL8 CXCR4 CYB5A CYLD CYP11A1 CYP11B1 CYP11B2 CYP17A1 CYP19A1 CYP1A1 CYP1B1 CYP21A2 CYP2D6 CYP3A4 CYS1 DCAF17 DCHS1 DCLRE1C DCN DCTN1 DDB1 DDR2 DDX11 DDX59 DENND1A DES DGCR2 DGCR6 DGCR6L DGCR8 DGUOK DHH DHX37 DIABLO DIAPH1 DICER1 DIS3L2 DLL4 DMRT1 DMRT3 DNAAF1 DNAAF11 DNAH11 DNAH5 DNAI1 DNAJB11 DNAJC30 DNM1 DNMT3A DOCK6 DOK7 DPP4 DPYSL5 DRD2 DROSHA DSP DTNBP1 DVL1 DVL3 DYNC1H1 DYNC2H1 DYNC2I1 DYNC2I2 DYNC2LI1 DYNLT2B DYRK1A DZIP1L E2F1 EDAR EDN1 EDNRA EDNRB EFEMP1 EFEMP2 EGF EGFR EHMT1 EIF2AK2 EIF2AK3 EIF2B2 EIF4H ELN EMG1 EN1 ENG ENPP1 EOGT EP300 EPCAM EPO ERBB2 ERBB3 ERBB4 ERCC3 ERCC4 ERCC6 ERCC6L2 ESCO2 ESPN ESR1 ESR2 ETFDH ETS1 EVC EVC2 EXOSC3 EXT2 EYA1 EZR F2 F3 F5 FABP4 FAM13A FAM149B1 FAN1 FANCA FANCC FANCD2 FAS FASLG FASTKD2 FAT4 FBLN1 FBLN5 FBN1 FBN2 FBN3 FGF13 FGF2 FGF23 FGF7 FGF8 FGF9 FGFR1 FGFR2 FGFR3 FH FIG4 FIGLA FIP1L1 FKBP10 FKBP6 FLCN FLG2 FLI1 FLNA FLNB FLT1 FLVCR1 FLVCR2 FMR1 FN1 FOS FOXC2 FOXE1 FOXE3 FOXL2 FOXO3 FOXP2 FRAS1 FREM2 FSHB FSHR FST FTO FURIN FUZ G6PC1 GAA GABBR2 GAD1 GAD2 GALT GANAB GAPDH GATA3 GATA4 GATA6 GATAD2B GCG GCK GDF3 GDF6 GDF9 GDNF GFPT1 GGPS1 GH1 GHR GHRH GHRL GJA1 GJA5 GJB2 GLB1 GLI1 GLI2 GLI3 GLIS2 GLIS3 GMPPA GNA11 GNAI3 GNAQ GNAS GNB1 GNB3 GNRH1 GNRHR GP1BB GPC3 GPC4 GPR161 GPSM2 GPT GRB2 GREB1L GREM1 GRHL3 GRIN2A GRN GSTM1 GSTP1 GTF2I GTF2IRD1 GTF2IRD2 GUSB H2AC18 H2AX H3-3A H6PD HAAO HADHA HAX1 HBA1 HBA2 HCRT HDAC1 HDAC4 HDAC6 HDAC8 HESX1 HFE HFM1 HGF HHAT HHEX HIF1A HLA-A HLA-B HLA-C HLA-DQB1 HLA-DRB1 HLA-G HMGA2 HMGB1 HMOX1 HNF1A HNF1B HNF4A HOXA11 HOXD13 HP HPRT1 HRAS HS2ST1 HS6ST1 HSD11B1 HSD11B2 HSD17B1 HSD17B4 HSD3B1 HSD3B2 HSP90AA1 HSPA9 HSPB1 HSPG2 HTR1A HTR2A HTT HUWE1 HYLS1 IBA57 ICAM1 ICOSLG IDH1 IDUA IER3IP1 IFIH1 IFNG IFT122 IFT140 IFT172 IFT20 IFT27 IFT38 IFT43 IFT46 IFT52 IFT54 IFT56 IFT57 IFT74 IFT80 IFT81 IFT88 IGF1 IGF1R IGF2 IGF2BP2 IGF2R IGFBP1 IGFBP2 IGFBP3 IGFBP4 IGFBP5 IL10 IL17A IL18 IL1A IL1B IL1R1 IL1RN IL2 IL4 IL4R IL6 IL6R IL6ST IL7 INHA INHBA INPP5E INPP5K INS INS-IGF2 INSL3 INSR INTU INVS IQCB1 IRF1 IRF6 IRS1 IRS2 ITGB3 ITGB4 ITLN1 ITPR1 JAG1 JAK2 JMJD1C JUN KANSL1 KAT6B KATNIP KCND3 KCNH1 KCNH2 KCNJ1 KCNJ10 KCNJ11 KCNJ5 KCNN3 KCNQ1 KDR KIAA0319L KIAA0586 KIAA0753 KIF12 KIF14 KIF1A KIF24 KIF3A KIF7 KIRREL1 KISS1 KISS1R KIT KITLG KL KLLN KMT2C KRAS KRT14 KRT18 KRT19 KRT20 KRT7 KYNU LAMA3 LAMA5 LAMB2 LBR LCN2 LDLR LEF1 LEFTY2 LEMD3 LEP LEPR LGALS3 LHB LHCGR LIF LIG4 LIMK1 LIPC LIPE LMNA LMNB1 LMNB2 LMOD1 LMX1B LOX LOXL3 LPIN1 LPIN2 LPL LRBA LRIG2 LRP2 LRP5 LRP6 LRPPRC LRRC56 LYST LZTR1 MAF MAGI2 MAOA MAP2K1 MAP3K1 MAPK1 MAPK10 MAPK14 MAPK3 MAPK8 MAX MBD5 MC4R MDM2 MDM4 MECP2 MED13L MEF2C MEN1 MET METTL27 METTL8 MIF MITF MKKS MKRN3 MKS1 MLH1 MLH3 MLPH MLX MLXIPL MMP1 MMP14 MMP2 MMP9 MNX1 MPO MPV17 MPZ MRE11 MRPS22 MRPS34 MSH2 MSH3 MSH4 MSH6 MSR1 MSX1 MSX2 MT-ATP6 MT-ATP8 MT-CO1 MT-CYB MT-ND1 MTHFR MTNR1B MTOR MTR MTRR MTTP MUC1 MUC16 MUC5AC MUTYH MVK MYC MYCN MYH11 MYH6 MYH9 MYLK MYO1E MYO5A MYOD1 MYSM1 NAA10 NAGLU NAMPT NBAS NBN NCF1 NDN NDUFA10 NDUFAF2 NDUFB11 NDUFS1 NDUFS2 NDUFS4 NDUFS7 NDUFS8 NECTIN4 NEK1 NEK8 NEK9 NELFA NEU1 NF1 NF2 NFKB1 NFKBIA NFU1 NGF NIN NIPA2 NIPBL NKX2-1 NKX2-5 NLGN3 NLGN4X NLRC4 NLRP3 NOBOX NODAL NOG NOS1AP NOS2 NOS3 NOTCH1 NOTCH2 NOTCH3 NPHP1 NPHP3 NPHP4 NPHS1 NPHS2 NPPA NPPB NPY NQO1 NR0B1 NR2F1 NR2F2 NR3C1 NR3C2 NR5A1 NRAS NRG1 NRXN1 NSD1 NSD2 NSDHL NSMF NTHL1 NUP107 NUP133 NUP188 NUP93 NXN OBSL1 OCRL ODAD3 ODC1 OFD1 ORC1 ORC4 OSGEP OTOF OTX2 OXT P4HB PACS1 PADI3 PAEP PAFAH1B1 PALB2 PAPPA PARN PARP1 PAX1 PAX2 PAX3 PAX6 PAX8 PBX1 PCNA PCNT PCSK1 PCSK2 PDCD1 PDE11A PDE3A PDE6D PDGFRA PDSS2 PDX1 PECAM1 PER2 PER3 PEX12 PEX5 PGAP3 PGR PHF6 PHGDH PHKA2 PI4KA PIBF1 PIGF PIGG PIGQ PIGV PIK3C2A PIK3CA PIK3CB PIK3CD PIK3CG PIK3R1 PIK3R2 PIP5K1C PKD1 PKD1L1 PKD1L2 PKD1L3 PKD2 PKD2L1 PKD2L2 PKDREJ PKHD1 PKP1 PLA2G6 PLAT PLAU PLCE1 PLCG2 PLG PLIN1 PLOD1 PMM2 PMS1 PMS2 PODXL POGZ POLD1 POLE POLG POLR1B POLR3H POMC PON1 POR POU3F3 POU5F1 PPARA PPARG PPARGC1A PPP1CB PPP1R3A PQBP1 PRDM16 PRDM5 PREPL PRF1 PRG4 PRKACA PRKAR1A PRKCA PRKCSH PRKD1 PRL PRMT7 PRODH PROK2 PROKR2 PROM1 PROP1 PRPS1 PRR4 PSEN1 PSMB4 PSMB8 PSMC3IP PTCH1 PTCH2 PTEN PTGS2 PTH PTH1R PTHLH PTPN1 PTPN11 PYY RAB23 RAB3GAP1 RAB3GAP2 RAB8A RAD21 RAD50 RAD51 RAD51C RAD51D RAF1 RAG1 RAI1 RANBP2 RARA RARRES2 RASA1 RB1 RBBP8 RBM8A RBP4 RBPJ RC3H1 RELN REN RET RETN RFC2 RFX3 RFX5 RHO RHOA RIGI RIT1 RLIG1 RNF2 RPA1 RPGR RPGRIP1 RPGRIP1L RPL11 RPS20 RPS26 RPS6KB1 RREB1 RSPO1 RUNX2 RYR2 SALL1 SATB2 SCARB2 SCARF2 SCN1A SCN2A SCN9A SCNM1 SCNN1A SCNN1B SCNN1G SCO2 SCT SDCCAG8 SDHA SDHB SDHC SDHD SEC23B SEC24C SEC61B SEC63 SELE SELP SERPINA1 SERPINA3 SERPINC1 SERPINE1 SETD2 SF3B1 SGO1 SGO2 SGPL1 SH2B1 SHANK3 SHBG SHH SHOC2 SHOX SIL1 SIM1 SIRT1 SIX1 SIX2 SKI SKIC2 SLC12A1 SLC12A2 SLC12A3 SLC17A5 SLC19A2 SLC19A3 SLC25A1 SLC25A24 SLC26A1 SLC2A1 SLC2A10 SLC2A2 SLC2A4 SLC30A8 SLC34A1 SLC37A4 SLC3A1 SLC52A2 SLC52A3 SLC5A7 SLC6A3 SLC6A4 SLC9A1 SMAD2 SMAD3 SMAD4 SMAD6 SMARCA2 SMARCA4 SMARCAL1 SMARCB1 SMARCC2 SMARCD1 SMC1A SMC3 SNAP29 SNRPN SOCS1 SOD1 SOD2 SOS1 SOX11 SOX3 SOX9 SP1 SPECC1L SPEN SPIDR SPP1 SPRED2 SPRTN SPTAN1 SRA1 SRC SRCAP SRD5A1 SRD5A2 SREBF1 SRY SSB SST SSTR3 SSTR5 ST3GAL5 STAG2 STAMBP STAR STAT1 STAT2 STAT3 STAT5A STAT5B STIM1 STK11 STS STX1A STXBP1 SUCLG1 SUFU SULT2A1 SYNGAP1 SYP SYT2 TAC3 TACR3 TAF6 TANGO2 TBC1D20 TBC1D24 TBC1D4 TBCE TBL1XR1 TBL2 TBX1 TBX15 TBX20 TBX5 TCF7L2 TCHH TCTN1 TCTN2 TCTN3 TEK TELO2 TERT TET2 TET3 TFAM TFAP2A TFAP2B TFRC TGFA TGFB1 TGFB2 TGFB3 TGFBR1 TGFBR2 TH THADA THBD THBS1 TIGD1 TIMP1 TIMP2 TK2 TKT TLR2 TLR4 TMEM107 TMEM127 TMEM138 TMEM216 TMEM218 TMEM231 TMEM237 TMEM270 TMEM67 TNF TNFRSF1A TNFRSF1B TNFSF11 TNNI3 TNNT2 TOE1 TOGARAM1 TOP1 TOP2A TP53 TP63 TPO TPRKB TRIM21 TRIP11 TRPC1 TRPC6 TRPM3 TRPM4 TRPV1 TRPV4 TSC1 TSC2 TTC21B TTC7A TTC8 TTN TTR TUBA1A TUBB2B TULP1 TULP3 TXNDC15 TYMP TYROBP UBA1 UBE3A UBE3B UFD1 UGT1A1 UGT1A3 UGT1A4 UGT1A6 UGT1A8 UGT1A9 UMOD USF3 USH2A USP7 UVSSA VANGL1 VANGL2 VCAM1 VCAN VDR VEGFA VHL VIM VPS37D VSX2 VWF WAC WASL WDPCP WDR19 WDR26 WDR35 WDR73 WFS1 WIPF1 WLS WNT10A WNT4 WNT5A WRN WT1 XIAP XK XPA XRCC1 XRCC2 XYLT2 YAP1 YRDC YY1 YY1AP1 ZDHHC24 ZEB2 ZFPM2 ZIC3 ZMPSTE24 ZNF423 ZNF469 ZSWIM7

Column: medi-104-e46163-s001.xlsx-Table_S3_MCC_top10-Unnamed_1
Genes (10): AKT1 CASP3 EDN1 HMOX1 ICAM1 NOS3 PTGS2 SELE TNF VCAM1

Column: medi-104-e46163-s001.xlsx-Table_S4_degree_top10-Unnamed_1
Genes (10): AKT1 CASP3 EDN1 HMOX1 ICAM1 NOS3 PPARG PTGS2 TNF VCAM1
